Source: Rummagene, which extracts columns of genes from supplementary tables. Genes are given as human symbols even where the study used another organism, and not in the table's order.

Genes (6): AHSA1, CASR, HDAC6, HDAC7, HSPA8, SLC26A9
Column: v1.xml-Table_1-Genesa

Paper: PMC5488273
